Paper: PMC7881399
Gene lists read by software from the paper's tables and supplementary files (Rummagene). Names were converted to human gene symbols, whatever the organism studied; row order is not kept.

Column: GHFBB-13-S68.nxml--DN
Caption: with highest values of these two mentioned parameters (as hub-bottleneck nodes) are listed in **Table 1**  List of hub-bottlenecks nodes. The genes are ranked based on degree value. DN, DS, K, BC, and MC refer to disease name, disease score, degree, betweenness centrality, and MCODE Cluster, respectivelyALBIL6INSCXCL8TNFPTGS2EGFRVEGFAIL4TP53GCGATP12A
Genes (12): TNF, VEGFA, INS, ATP12A, EGFR, IL4, PTGS2, CXCL8, IL6, ALB, GCG, TP53
